Paper: PMC2360097
Source: Rummagene, which extracts columns of genes from supplementary tables. Genes are given as human symbols even where the study used another organism, and not in the table's order.

Column: 6603637a.nxml--Unnamed_0
Genes (5): MTR MTHFR CX3CR1 DHFR XRCC1
